Paper: PMC5540894
Gene lists read by software from the paper's tables and supplementary files (Rummagene). Names were converted to human gene symbols, whatever the organism studied; row order is not kept.

Column: fnmol-10-00243.nxml--Unnamed_0
Caption: underlying cause of some cognitive and psychiatric disturbances reported in humans (Figure 1, Table **2**)  Mutated components of BAF complex in human mental disordersBAF250aBAF250bBAF200BRMBRG1BAF47BAF57BAF155BAF170BAF180BAF100a BCL11A
Genes (10): ARID1A ARID1B ARID2 BCL11A SMARCA2 SMARCA4 SMARCB1 SMARCC1 SMARCC2 SMARCE1

Column: fnmol-10-00243.nxml--Unnamed_1
Genes (9): ARID1A ARID2 PBRM1 SMARCA2 SMARCA4 SMARCB1 SMARCC1 SMARCC2 SMARCE1
